Gene lists read by software from the paper's tables and supplementary files (Rummagene). Names were converted to human gene symbols, whatever the organism studied; row order is not kept.

Genes (14): HSPA1L PDE9A OTX2 HSPD1 SOAT2 FGF12 HSPA4 HSPA4L PTGDR2 DGAT2L6 SERPINB1 AHSA1 CNOT8 CHORDC1
Column: 41598_2020_Article_75438.nxml--Gene
Caption: (Table 1), and 6 downregulated and 9 upregulated in the milk somatic cells (Table **2**)  Differentially expressed genes in milk somatic cells during the heat challenge and their expression in terms of fold change compared to the thermoneutral controlsOTX2FGF12PDE9ASERPINB1DGAT2L6CNOT8PTGDR2HSPA4HSPD1AHSA1CHORDC1AHSA2HSPA4LSOAT2HSPA1L

Paper: PMC7645416
